Gene lists read by software from the paper's tables and supplementary files (Rummagene). Names were converted to human gene symbols, whatever the organism studied; row order is not kept.

Genes (8): SLC16A10 SLC16A11 SLC16A12 SLC16A13 SLC16A14 SLC16A2 SLC16A7 SLC16A9
Column: 43032_2022_Article_1162.nxml--Protein_name_MCT
Caption: been demonstrated to transport drugs such as probenecid, nateglinide, and bumetanide. The remaining MCTs 5–**1**  MCT isoform tissue distribution in humans (NA; not available)SLC16A1SLC16A7SLC16A8SLC16A3SLC16A4SLC16A5SLC16A6SLC16A2SLC16A9SLC16A10SLC16A11SLC16A12SLC16A13SLC16A14

Genes (14): SLC16A1 SLC16A10 SLC16A11 SLC16A12 SLC16A13 SLC16A14 SLC16A2 SLC16A3 SLC16A4 SLC16A5 SLC16A6 SLC16A7 SLC16A8 SLC16A9
Column: 43032_2022_Article_1162.nxml--Uni_gene_name

Paper: PMC10229697
